Paper: PMC10796764
Source: Rummagene, which extracts columns of genes from supplementary tables. Genes are given as human symbols even where the study used another organism, and not in the table's order.

Column: 41420_2024_1800_MOESM1_ESM.docx-2-Gene_target
Genes (6): ACTB FTH1 G6PD GCLC GCLM SLC7A11
